Paper: PMC4766012
Source: Rummagene, which extracts columns of genes from supplementary tables. Genes are given as human symbols even where the study used another organism, and not in the table's order.

Column: pgen.1005874.s006.docx-0-Seed_Genes
Caption: adjacent to the 10 replicated variants were selected as focus genes for IPA analysis (**S4 Table**)  Focus genes for ingenuity pathway analysis.(DOCX)  Click here for additional data file
Genes (18): CAPN11, JMJD1C, KCNV2, MEF2C, MRPL14, MRPS18A, NRBF2, PTGR3, PUM3, REEP3, RSPH9, SLC29A1, TMEM63B, TSHZ1, VEGFA, VLDLR, ZFPM1, ZFPM2

Column: pgen.1005874.s005.docx-0-Transcript
Caption: cis eQTL. All 84 variants identified as eQTL in this search are listed in **S3 Table**  Cis and Trans eQTL results.(DOCX)  Click here for additional data file
Genes (10): AQP10, CXCL5, GUCY1A1, ITGA2B, JMJD1C, MYL9, NRBF2, NRGN, REEP3, TSHZ1
